Paper: PMC10323086
Source: Rummagene, which extracts columns of genes from supplementary tables. Genes are given as human symbols even where the study used another organism, and not in the table's order.

Column: CAS-114-2895-s002.xlsx-Proliferative_genes-Supplemental_Table_S3_A_Top_100_proliferative_genes
Caption: Table S3A  Click here for additional data file
Genes (99): ANLN, ASPM, ATAD2, ATAD5, ATP5MC1, AURKA, BIRC5, BRCA2, BUB3, CBX5, CCNB1, CCNB2, CDC25A, CDC6, CDCA5, CDK1, CDKN3, CDT1, CENPE, CENPF, CENPN, CIMIP2A, CKAP2, CKS1B, CKS2, CLSPN, CSE1L, CXCL5, DEK, DHFR, DNMT1, ECT2, EIF4EBP1, FANCI, FEN1, FOXM1, GGCT, GINS2, GMNN, H2AZ1, H2AZ2, H4C3, HELLS, HMGB1, HMGB2, HMGN2, HMMR, HNRNPA2B1, HSPE1, KIF20B, KIF22, MAD2L1, MCM10, MCM3, MCM4, MCM6, MCM7, MELK, MKI67, MSH2, MTHFD1, MYBL2, NASP, NCAPG2, NME1, NUDT1, NUDT15, NUSAP1, OLFM4, PCLAF, PCNA, POLE3, PRC1, PTTG1, RANBP1, RFC2, RFC3, RFC4, RNASEH2A, RRM1, RRM2, SGO2, SMC1A, SMC2, SMC4, SNRPD1, SPINK4, STMN1, TCOF1, TK1, TMEM106C, TOP2A, TPX2, TUBA1B, TUBB, TUBB4B, UBE2C, UBE2T, ZWINT

Column: CAS-114-2895-s002.xlsx-non-proliferative_genes-Supplementary_Table_S3_B_Top_100_non-proliferative_genes
Caption: Table S3A  Click here for additional data file
Genes (89): ABLIM1, ACSL5, AOAH, APOLD1, ASAH1, AZGP1, BTG1, CAMK2N1, CCND2, CD74, CDH17, CDHR1, CDX2, CEACAM5, CEACAM6, CEACAM7, CEL, CKB, CTSD, CTTNBP2NL, CYP1A1, DYNC2I1, EFNA1, ERBB3, FOXO3, FXYD3, GABARAP, GLRX, GON4L, GRN, H2BC5, HLA-A, ID1, IFITM1, IGF2, IGFBP3, INS-IGF2, KRT19, LEMD1, LIMA1, LRBA, MBNL2, MT1G, MT1H, MYH14, NDRG1, NT5C3A, NUPR1, PAG1, PLA2G2A, POLD4, PPM1H, PRAC1, PRAP1, PRR15, PRR15L, PRSS1, PSAP, PTTG1IP, RASSF7, RPL27A, RPS12, RPS27, S100A6, SELENBP1, SEMA3A, SERINC2, SEZ6L2, SH3BGRL3, SLC26A2, SLC2A1, SORL1, SOX4, SRSF4, TFF1, TFF3, TM7SF2, TMEM139, TMEM219, TP53BP1, TTC17, TXNIP, UBE2H, VAMP8, VEGFA, YPEL3, ZKSCAN1, ZMYND8, ZNF33A

Column: CAS-114-2895-s003.docx-0-Top_100_proliferative_genes
Caption: We obtained surgically resected colorectal cancer tissues from 48 patients. Table **S1**  Appendix S1  Click here for additional data file
Genes (25): ATAD2, CCNB1, CDKN3, CENPF, CXCL5, DEK, DNMT1, GINS2, H2AZ1, H4C3, HMGB2, MCM3, MCM7, MKI67, NASP, NUSAP1, PCNA, PTTG1, RRM2, SMC4, STMN1, TOP2A, TPX2, TUBA1B, UBE2C

Column: CAS-114-2895-s003.docx-0-Top_100_proliferative_genes_1
Caption: We obtained surgically resected colorectal cancer tissues from 48 patients. Table **S1**  Appendix S1  Click here for additional data file
Genes (25): ANLN, ASPM, BIRC5, BRCA2, CCNB2, CDC6, CDK1, CDT1, CENPN, CKAP2, CKS1B, CKS2, FANCI, GMNN, HMGB1, MAD2L1, MCM10, MCM4, OLFM4, PCLAF, PRC1, RANBP1, SMC2, TUBB, TUBB4B

Column: CAS-114-2895-s003.docx-0-Top_100_proliferative_genes_2
Caption: We obtained surgically resected colorectal cancer tissues from 48 patients. Table **S1**  Appendix S1  Click here for additional data file
Genes (25): ATAD5, ATP5MC1, BUB3, CIMIP2A, CLSPN, CSE1L, DHFR, EIF4EBP1, FEN1, H2AZ2, HELLS, HMGN2, HNRNPA2B1, HSPE1, MCM6, MYBL2, NCAPG2, NUDT15, RFC3, RFC4, RNASEH2A, RRM1, SMC1A, SNRPD1, SPINK4

Column: CAS-114-2895-s003.docx-0-Top_100_proliferative_genes_3
Caption: We obtained surgically resected colorectal cancer tissues from 48 patients. Table **S1**  Appendix S1  Click here for additional data file
Genes (25): AURKA, CBX5, CDC25A, CDCA5, CENPE, ECT2, FOXM1, GGCT, HMMR, KIF20B, KIF22, MELK, MSH2, MTHFD1, NDUFA6, NME1, NUDT1, POLE3, RFC2, SGO2, TCOF1, TK1, TMEM106C, UBE2T, ZWINT

Column: CAS-114-2895-s003.docx-0-Top_100_non-proliferative_genes
Caption: We obtained surgically resected colorectal cancer tissues from 48 patients. Table **S1**  Appendix S1  Click here for additional data file
Genes (22): ABLIM1, ACSL5, CAMK2N1, CDHR1, CTTNBP2NL, EFNA1, GON4L, IFITM1, LEMD1, PLA2G2A, PRAP1, PSAP, RASSF7, RPS27, S100A6, SELENBP1, SERINC2, SH3BGRL3, SLC2A1, SRSF4, TXNIP, ZNF33A

Column: CAS-114-2895-s003.docx-0-Top_100_non-proliferative_genes_1
Caption: We obtained surgically resected colorectal cancer tissues from 48 patients. Table **S1**  Appendix S1  Click here for additional data file
Genes (20): APOLD1, BTG1, CCND2, CDX2, CKB, CTSD, CYP1A1, ERBB3, IGF2, INS-IGF2, LIMA1, MBNL2, NUPR1, POLD4, PPM1H, RPL27A, SORL1, TM7SF2, TP53BP1, TTC17

Column: CAS-114-2895-s003.docx-0-Top_100_non-proliferative_genes_2
Caption: We obtained surgically resected colorectal cancer tissues from 48 patients. Table **S1**  Appendix S1  Click here for additional data file
Genes (23): CEACAM5, CEACAM6, CEACAM7, FXYD3, GABARAP, GLRX, GRN, ID1, KRT19, LRBA, MT1G, MT1H, MYH14, PRAC1, PRR15L, PTTG1IP, SEZ6L2, TFF1, TFF3, TMEM219, VAMP8, YPEL3, ZMYND8

Column: CAS-114-2895-s003.docx-0-Top_100_non-proliferative_genes_3
Caption: We obtained surgically resected colorectal cancer tissues from 48 patients. Table **S1**  Appendix S1  Click here for additional data file
Genes (24): AOAH, ASAH1, AZGP1, CD74, CDH17, CEL, DYNC2I1, FOXO3, H2BC5, HLA-A, IGFBP3, NDRG1, NT5C3A, PAG1, PRR15, PRSS1, RPS12, SEMA3A, SLC26A2, SOX4, TMEM139, UBE2H, VEGFA, ZKSCAN1
